Paper: PMC3559342
Gene lists read by software from the paper's tables and supplementary files (Rummagene). Names were converted to human gene symbols, whatever the organism studied; row order is not kept.

Column: pone.0055338.s003.doc-0-Table_S1_Sequences_of_primers_employed_in_this_study; pone.0055338.s003.doc-0-Table_S1_Sequences_of_primers_employed_in_this_study_1
Caption: and was used to construct pΔLF. The primers for PCR amplification are listed in **Table S1**  Sequences of primers employed in this study. (DOC)  Click here for additional data file
Genes (14): SALL4 HBB USP8 ATP5F1C TRA2B NRBP1 APBB1 GAPDH FSCN1 HNRNPR RPLP2 NOS3 TP63 HSPA8
